Paper: PMC12448718
Gene lists read by software from the paper's tables and supplementary files (Rummagene). Names were converted to human gene symbols, whatever the organism studied; row order is not kept.

Column: vdaf097_suppl_supplementary_tables_s1-s3_figures_s1-s8.docx-0-Marker
Genes (12): CD14 CD19 CD274 CLEC4C CLEC9A FCGR1A FUT4 IL3RA NCAM1 P2RY12 PTPRC THBD
